Paper: PMC10235080
Source: Rummagene, which extracts columns of genes from supplementary tables. Genes are given as human symbols even where the study used another organism, and not in the table's order.

Column: 41419_2023_5865_MOESM1_ESM.docx-0-mRNA_gene_symbol
Caption: upregulated one with protein-coding potential in ESCC tissues than paired adjacent normal tissues (Table **S1**)  Supplementary Tables and Figures
Genes (13): ERI3, AGFG1, PTPRK, UBAP2, ABCC1, SNX13, SEMA3C, XPO5, PHKB, UXS1, NSD2, SDAD1, UBE4B
